Gene lists read by software from the paper's tables and supplementary files (Rummagene). Names were converted to human gene symbols, whatever the organism studied; row order is not kept.

Genes (646): MRS2 MRPL23 PTGES2 MRRF NDUFA13 SCO2 APOOL SPR CMC1 SLC25A12 DNAJC28 CAT IDH3A GRSF1 FASTKD4 MRPL16 MMAB ACACA ABHD10 ARL2 CCDC51 MRPS30 HOGA1 BAD KMO CYB5R3 ATP5MG PTCD2 MTPAP COX20 NADK2 TMEM65 LDHB PDK2 COQ6 NME3 IMMT NDUFA9 HAO2 PDHA1 POLG2 AK4 CYP27A1 NDUFS6 MIEF2 TIMM9 ACAA1 CRAT MRPS6 DIABLO PYCR2 LETM1 CLPX FAM162A NDUFS5 PXMP4 METTL17 SLC25A46 FDXR PNPLA8 HIBADH GADD45GIP1 MTRES1 PRODH2 SELENOO HSD17B8 VDAC2 ECHS1 MCU ACADL ACOT7 PCK2 EHHADH LIAS MRPS35 MRPS23 TXN2 MRPL39 CCDC90B SERHL2 TMEM186 ALAS1 GPAM NDUFA10 ACOT2 GPT2 RPUSD4 MRPL11 POLDIP2 SUPV3L1 SLC25A15 DNLZ PRKACA GATM HSDL1 CHCHD2 CCDC127 ATP5MJ DLAT MOCS1 MPC2 MRPS24 HINT2 MTX3 DMAC1 TMEM205 MPC1 FDX1 OAT TMEM70 NDUFV2 SLC25A36 DHX30 ME2 DBI SUCLG1 CPT1A MTG1 MT-ND5 RAB5IF HSPD1 DBT SPG7 TSFM PDHX MTX1 KGD4 ALDH3A2 CYCS GTPBP10 COASY AHCYL1 PGAM5 COQ9 RMDN1 COQ3 IDE ALDH5A1 SDSL RMDN3 LYRM7 NDUFA3 UQCR10 GLS2 ALKBH7 LONP1 AARS2 MRPL18 ABCB7 TMEM177 ERAL1 UQCC2 LETM2 SFXN1 COX6C MT-ND1 LACTB2 ACSM3 TRMT1 SARS2 ACO2 MARCHF5 SLC25A16 COQ10B AUH SPRYD4 MTFR1L ABCB6 HIBCH SLC25A20 CMC2 PDK3 MRPL51 SQOR FAHD2A RARS2 NFU1 ATP5F1C MTRF1L MRPL47 COX5A NDUFV3 MRPS15 NLRX1 HINT1 ACSF2 VDAC3 FASN GLS COQ8B SAMM50 ECI2 ETFDH CA5B ABCB8 MRPS27 NDUFAF7 BDH1 OXA1L MRPS34 TAMM41 NDUFS8 COA1 ATP5PB PUSL1 HADH ACAD10 MRPL19 MTFMT DMGDH ADHFE1 SLC25A28 PRDX4 RPIA ECI1 CPS1 GTPBP6 EXD2 TXNRD2 MRPS9 GCDH AASS NT5DC3 TOMM70 TCAIM MIMS2 XPNPEP3 MTX2 SDHB SARDH NNT L2HGDH APOO LDHD VARS2 CHCHD3 MRPL24 RMND1 NDUFA5 VWA8 MRPL17 NDUFB4 THEM4 GLUD1 NLN ELAC2 VDAC1 FDX2 MCEE OXSM SUCLG2 CRYZ CISD3 FDPS AKR7A2 SCO1 GSR SLC25A11 AFG3L2 DLST CISD1 AGXT2 ACOT13 MRPS7 OTC LIPT2 IDI1 SLC25A19 BCS1L ATPAF2 SUOX LYRM9 MRPL41 MRPL3 MRM3 MTRF1 ACAD11 SLC25A30 HSD17B4 ALDH1L2 NT5DC2 MRPL43 SLC25A10 NDUFA2 COQ4 REXO2 IVD HADHA THG1L AMT MRPL4 HMGCL PAICS NDUFS1 NDUFAF2 NUDT9 FASTKD2 LACTB SLC25A22 ACADM DNM1L MRPL1 AGPAT5 ADCK5 PARL CARS2 COX7C ATP5IF1 TIMM50 DARS2 MTFP1 HTRA2 ABCD3 GRPEL1 ECHDC3 MSRA PDHB PDSS2 PHB1 METTL15 MRPL45 MCCC2 MRPL30 NDUFA7 HADHB BCL2L13 HSCB MIX23 ATAD3A NARS2 SLC25A26 FARS2 PDF GHITM PDK1 GPX4 NFS1 DECR1 MRPS10 COQ7 CS NDUFAB1 ALDH6A1 FLAD1 NDUFS3 ALDH7A1 QDPR CYC1 MIGA1 ATP5F1A PRDX2 GSTZ1 DAP3 ATP5F1B SLC25A51 OPA3 COX5B YME1L1 CROT CHCHD6 NIT2 SLC25A24 TRMT61B MRPL2 HSDL2 SLC25A21 PEX11B ACADSB ECHDC1 PET100 COMT DHTKD1 FASTKD3 NDUFAF1 SIRT5 ATP5PD ACADVL ALDH9A1 SHMT2 TMEM14C AMACR ACSF3 NIPSNAP1 ALDH4A1 MMAA MCUR1 PHYH DCXR PITRM1 PPOX SLC30A9 MRPL12 NDUFB9 PTGR3 SCP2 HSD17B10 SND1 MFN2 MRPL28 HDHD3 PPM1K DLD ACSS1 COX7A2L TIMM22 DHODH MAIP1 GPX1 ATP5ME LAP3 ETHE1 SIRT4 PMPCA TMEM143 GOT2 PCCA SLC25A44 ACAD9 ABHD11 TUFM RAB24 CLPB GLDC DNAJA3 PPIF SYNJ2BP TRMT5 OXCT1 GUF1 SPATA20 SDHA DHRS4 NDUFC2 OGDHL MRPL10 SFXN5 MTERF1 TST PCBD2 ECH1 CBR4 DHRS7B RDH14 TIMM23 CHCHD4 OMA1 LYPLA1 DTYMK MAOA ARMC10 DGUOK MRPS5 WARS2 MICU3 SFXN3 MIMS1 FABP1 ATP5MF BAK1 GATD3 FBXL4 NUDT19 NDUFB3 CHDH DNAJC4 SLC25A27 SUCLA2 FASTKD1 IBA57 ABAT NDUFS7 CPT2 MRPL37 ATPAF1 ACSS3 IDH3G NDUFB6 BPHL UQCRC2 HTATIP2 PRDX3 ME3 MRPL49 SSBP1 DNAJC19 GRHPR SFXN4 SLC25A4 TFAM IARS2 SLC25A32 QRSL1 MARS2 PC AK3 MCUB ISOC2 GCAT LRPPRC MTHFD1L SDR39U1 NDUFS2 PNPT1 NIPSNAP2 OCIAD2 TMLHE BCO2 TRAP1 PRORP DUT MRPL9 MRPL14 FTH1 CDK5RAP1 ACADS TIMM44 MTARC1 FASTKD5 ETFB EARS2 MRPL53 AIFM1 RDH13 TIMM13 NOA1 AGMAT NGRN C1QBP ATP23 SOD2 LYRM1 TIMM10 NDUFV1 PRODH PDPR MRPL48 MTERF3 LARS2 STOM MRPL20 YARS2 MCAT MCCC1 POLG IDH3B MLYCD ATP5PO AKAP1 GSTK1 SLC25A5 UQCRC1 TIMM21 ISCA1 SLC25A25 TIMM29 TACO1 SLC25A3 TWNK OXR1 GLYCTK NDUFB5 COQ5 PHB2 MT-CO2 MRPL15 PRDX5 OGDH MPST OPA1 ACAD8 DMAC2L TRMT10C CLYBL COA3 AK2 ALDH18A1 MDH2 NSUN2 MRPS11 MTG2 COX6A1 BOLA3 MIPEP ETFA GPD2 ANGEL2 PARK7 ATP5F1D NUBPL NME4 RHOT1 UQCC3 OSGEPL1 SOD1 MRPS31 AGXT COX4I2 AADAT TOMM20 IDH2 HSPA9 DNAJC11 NUDT6 TDRKH ENDOG D2HGDH FOXRED1 EXOG SLC25A42 CPOX HSPE1 MMUT CPT1B TRNT1 EPHX2 GATB MTCH2 TTC19 MT-ND2 SFXN2 ACAA2 AGK STARD7 MRPL22 MRPL13 HEBP1 GRPEL2 MTIF2 ACP6 NIT1 NDUFAF6 PCCB FKBP10 ALDH2 MYO19 MFN1 MRPS22 COX16 ECHDC2 NDUFAF3 NDUFA12 SLC25A40 ACSL1 FH HCCS BCKDHA
Column: 41586_2022_4979_MOESM4_ESM.xlsx-MitoProteome-Gene_Names
Caption: with their NADH levels16. In support of our findings with the ETC inhibitors (Fig. **2**)  Supplementary Table 2

Genes (454): ACSS3 HSD17B8 IARS2 NDUFA13 ACLY MSRB3 TMLHE SAMM50 PDHB ALDH2 TIMM13 GLS NDUFA9 GDAP1 MRPL46 TRMT10C NAXD SUCLA2 MRPL11 TRNT1 PHB2 LDHB COX4I1 DNM1L SHMT2 LYPLA1 SLC25A3 CLYBL TACO1 GCDH ALDH5A1 PRXL2A CHCHD3 TIMM10 GSTK1 ECHS1 DBT UQCRB ATP5F1C CRAT ACSL1 ETHE1 SLC25A5 MRPS14 MPST NDUFA7 MIX23 ACO2 FUNDC2 COA4 PRKACA WARS2 NDUFA6 LYRM4 MRPL43 ATAD3A PDE12 MRPL22 PARK7 AHCYL1 SIRT5 AIFM1 IDH3G ACAD9 TIMM8A POLDIP2 MRPL12 AUH MRPL41 MRPS18B HMGCL MRPS17 PRDX3 COX5B TDRKH ME2 OGDH LIG3 HTRA2 AFG3L2 HSCB GUK1 ELAC2 GLUD1 MRPL54 FASN DGUOK MRPS5 MRPL16 ECHDC3 TOMM7 ACOT13 GOLPH3 ETFB LRPPRC VDAC2 COX7A2L SND1 APEX1 FKBP10 BPHL NDUFC1 ETFDH VDAC1 NDUFA5 NLN SUCLG1 ECHDC1 COQ7 DLAT GPD2 HSD17B10 NDUFV1 MRPL19 ATP5F1D COASY MCU AKR7A2 MTCH1 CHCHD6 MRPL1 CYCS TXNRD1 HINT2 NADK2 MRPL15 FXN GPX4 IDH3A HADHB NME3 DLD SPRYD4 DLST TAMM41 ATP5PB MTARC2 ABAT ALDH9A1 SLC25A12 RIDA ACAT1 EFHD1 ATP5PO TST ACSS1 TSTD1 MAOB KARS1 ATP5PF C1QBP TOMM22 ATP5F1A ACADVL GLRX5 NFS1 HAGH ALDH1L2 SCP2 NAXE CPT2 FDXR AK3 SLC25A11 CPOX GADD45GIP1 ATP5ME MCCC2 MRPL20 CRYZ PDK3 HIBADH ACADM NIT2 GFM2 MRPL47 TSFM MRPL18 NDUFB3 NDUFS6 PPM1K BCAT2 COQ9 NIPSNAP2 NDUFAF3 NDUFA2 SDHB GOT2 ISCA2 NDUFB10 COA3 PCCA SPR ME3 RHOT1 MRPL17 HDHD3 NDUFS2 ACOT9 ECH1 SUCLG2 PC ARF5 CLPP EPHX2 COQ8A SLC25A1 COQ6 SQOR MRPL24 MECR FAHD2A SLC25A25 NDUFA8 GLOD4 OPA1 ATP5MF FAM162A BCS1L ACAA1 DHRS2 HADH FIS1 TOMM5 PCBD2 TXNRD2 PNKD MACROD1 NDUFB1 LYPLAL1 MTX1 MRPL9 STOML2 MAVS MRPL37 ALDH1B1 PITRM1 MRPL39 HEBP1 SUPV3L1 DNAJA3 NIT1 SSBP1 SLC25A24 SCO1 SFXN3 DTYMK MRPS22 OXR1 GARS1 SLC25A10 DNAJC19 CMC1 UQCRC1 UQCRC2 NDUFAF2 DHRS4 LONP1 DHX30 AK2 NDUFS5 TRAP1 NDUFB4 ATP5IF1 OAT NUBPL ABHD10 PLPBP ARG2 NDUFS4 ATP5F1B NDUFS1 DCXR TIMCC TIMM9 PDPR TFAM SLC25A4 GPX1 NDUFA1 AASS OXCT1 SLC25A6 NSUN2 MRPS27 CS IVD MTRES1 STAR DUT ALDH4A1 HSPE1 SLC25A20 OSBPL1A CAT MPC2 HINT1 KGD4 MRPL50 MMAB COX6C SLIRP NDUFV2 ATP5MK STOM UQCRFS1 ETFA HSD17B4 HADHA OCIAD1 MICOS13 SDHA NIF3L1 COMT DBI MRPS35 MRPL55 TOMM40 FAHD1 RDH14 AGK DGLUCY ACADL MAOA SARS2 PAICS NDUFS8 SLC25A18 PTGES2 TOMM70 DIABLO SNAP29 SOD2 TUFM MRPL3 GHITM PPA2 NIPSNAP1 MT-CO2 ATP5PD NDUFAB1 SOD1 MRPL4 IDI1 MMUT PDK2 VDAC3 TOMM6 FTH1 IMMT MTX2 PRDX6 DECR1 PMPCB IDH3B GRHPR RMDN3 CISD1 HSDL2 ATP5MG OPA3 NDUFA11 NIPSNAP3A ALDH6A1 ALDH7A1 SARDH PDP1 KYAT3 MCCC1 AK4 FH GATM FDPS PRDX5 NDUFC2 PMPCA QDPR SMIM20 CYB5B GFM1 COXFA4 HSPA9 CHCHD4 HSPD1 SFXN1 PHB1 ACAA2 PRDX4 NUDT9 COX6B1 THNSL1 TOMM34 POLB CYC1 TMEM126A ACADSB ALDH1L1 UQCRQ LAP3 TIMM44 APOOL NDUFB5 GSR MRPL14 PNPT1 SDR39U1 MRPL49 CYP11A1 ARMCX2 ISOC2 NDUFA3 BCKDHA NUDT5 DNAJC11 ACADS MDH2 ACOT7 ECI1 ECI2 GRSF1 FECH PRDX2 REXO2 CBR3 NDUFS3 PDHX NDUFA10 PCCB CMPK2 ACSF2 HIBCH COX7A2 ACAD8 MRPL48 GRPEL1 FKBP8 COX5A NMNAT3 NDUFS7 FHIT NDUFB7 SPATA20 MRPL13 PDHA1 COQ5 ARMC10 NDUFB9 NNT MRPL28 CYB5R3 IDH2 ISCU NDUFA12 ALDH3A2
Column: 41586_2022_4979_MOESM5_ESM.xlsx-mitoproteome-Gene_Names
Caption: analysed by label-free proteomics. We identified 40% of all known mitochondrial proteins (Supplementary Table **3**)  Supplementary Table 3

Genes (44): NDUFA5 NDUFA7 NDUFB7 NDUFB3 NDUFB2 NDUFB9 NDUFS7 NDUFA10 NDUFV1 NDUFA11 NDUFV2 MT-ND4 NDUFA2 NDUFS2 NDUFA8 NDUFS1 NDUFB5 NDUFB1 NDUFV3 MT-ND5 NDUFA9 NDUFA13 MT-ND6 MT-ND2 NDUFS5 NDUFS3 NDUFC2 NDUFB8 NDUFC1 NDUFS6 NDUFB10 NDUFA6 NDUFB6 NDUFS8 NDUFA3 NDUFB11 MT-ND1 NDUFA1 MT-ND3 MT-ND4L NDUFS4 NDUFB4 NDUFAB1 NDUFA12
Column: 41586_2022_4979_MOESM6_ESM.xlsx-1_MDa_band-Unnamed_0
Caption: tightly linked to its function22. Complex I is an approximately 1-MDa complex composed of 1**4**  Supplementary Table 4

Genes (789): ATP5PD ACADL QRSL1 MRPL36 ECH1 NDUFS3 ATP5F1E DNAJC19 ATP5F1C ALDH1L2 PRDX6 ABHD10 COX5B ECHDC1 MRRF DMAC2L ACAD11 SUOX HIBADH TRMT61B IMMP2L GLRX2 MOCS1 SFXN3 PHB2 UQCR10 AARS2 OXA1L MICU2 FDPS SERHL2 MRPS15 NDUFA12 COX6A2 THNSL1 MTCH2 ACOT2 AKR7A2 MRPL48 ARL2 NLN NDUFB1 NNT PDHA1 FASTKD1 COX14 ABCB7 COXFA4 ECHS1 NDUFAB1 DUT SOD1 CPT1A ELAC2 ATAD3A DNA2 MRPL30 ABCD1 MRPL19 TXNRD2 ACOT9 MT-CO2 FTH1 PNPO ALAS1 SYNJ2BP PXMP2 FKBP8 MARS2 TOMM20 CISD3 FDX2 PDK3 PRODH LRPPRC MRPL17 MIMS2 COA3 NOA1 UQCRH MCCC2 MRPL20 BNIP3L ATP5MF CLYBL TRNT1 HSPA9 ME3 ATP5ME TMEM126A SQOR MIPEP MTX3 DBT EARS2 PPIF TRMU PC ACSF3 DNM1L MICU1 SDHA NT5DC3 MRPL52 TIMM23 RDH14 PCBD2 POLG MICU3 FAM162A PREPL ALDH3A2 TUFM LYPLAL1 GLRX5 MECR FAHD2A UQCC1 RMND1 NDUFB8 FDXR MGME1 MMAA MT-ND2 PCCA PRDX3 NDUFS5 TOMM5 MFF NDUFB6 COQ3 NDUFA10 MRPL38 APEX1 CHCHD7 D2HGDH TRAP1 GADD45GIP1 CHCHD1 HSCB COA6 TIMM44 NDUFA5 HSPD1 AGK MCU ACACB MT-ND1 NDUFS2 ACAD10 COX4I2 SLC30A9 HAGH PDPR MRPL47 TMEM65 NDUFC1 AGMAT ROMO1 NDUFS8 NDUFB11 MRPL37 MRPS21 HSD17B10 MRPL12 MRPS34 NDUFAF4 MRPS35 CHCHD2 UQCRC1 DECR1 CYC1 ATP5PO TIMM9 ALDH4A1 ECSIT DNAJC30 DLST OSGEPL1 COX7C GOLPH3 DAP3 BOLA3 MTFP1 SARDH LYRM1 HSDL2 BCKDK MRPL42 COX4I1 BCKDHA ISCU HADHA DNAJA3 SLC25A13 ACAD8 SMIM8 WARS2 OCIAD2 MPST SLC25A32 CCDC90B PUS1 ACAA1 AKAP1 C1QBP MARCHF5 NAXD NDUFB10 SELENOO HINT2 MRPS17 MCUR1 TMEM70 RPUSD3 MTPAP FASTKD3 MRPL1 MRPS14 ABAT BPHL NDUFS6 TMLHE SURF1 NT5DC2 ABCB8 MPC1 DLD NDUFAF2 IDH2 OPA1 OSBPL1A CBR4 STOML2 MTERF4 GTPBP10 BCKDHB CHDH ACADM GFM1 CMC1 GPX1 GOT2 MCCC1 NDUFB3 SOD2 TSFM SCO2 DNAJC11 METTL15 GPD2 ACP6 PHB1 LIAS FASTKD2 HSPE1 DARS2 MRPL23 NIT2 ATPAF1 HCCS ACSM3 ECI2 MRPS25 RMDN1 CRAT MRPL14 ACSS3 SAMM50 FOXRED1 MTX2 TMEM14C CROT TST STARD7 SDHB AMT COX7A2L MTX1 RTN4IP1 COQ9 OXCT1 ALDH18A1 ATP5IF1 TWNK ETFDH HIBCH NSUN2 UQCC2 POLRMT LYRM2 PMPCA COQ8A LIPT1 CCDC127 POLDIP2 SETD9 NDUFA3 MTRES1 NUDT19 CRY1 GUF1 IDE XPNPEP3 AK2 SFXN4 ATP5MJ MRPS26 ACSL1 PITRM1 RPUSD4 SNAP29 TMEM11 UQCRC2 EFHD1 AIFM1 UQCRFS1 SFXN5 PTGR3 PTCD2 ACSF2 MRPS11 NME3 SDHAF1 NDUFS1 MACROD1 PRDX2 ALDH7A1 MTIF2 ALDH6A1 MPV17 CHCHD4 MLYCD MMUT MAOA NDUFAF6 MTERF3 SLC25A25 CS POLG2 TXN2 TRMT5 CPOX TSTD3P MRPL41 TIMM10 BOLA1 HDHD3 DMGDH GLS2 AGPAT5 PPM1K CPT1B GCAT PRELID2 RCC1L SPTLC2 ABCB10 CHCHD6 SDHAF3 SLC25A11 RARS2 TFAM ARMC10 MRPS23 STOM PYCR2 MRPS16 VARS2 LARS2 SLC25A10 SLC25A46 RIDA AIFM2 GCSH NDUFB7 MRPL46 RSAD1 USP30 FXN PXMP4 SLC25A4 HSDL1 PPA2 REXO2 CKMT1A RNASEH1 HEBP1 MPC2 ADHFE1 NFU1 AGXT2 MTRF1L ATAD1 ACADVL MRS2 LYRM7 CAT GPX4 NUDT9 NME6 PDF SDR39U1 MRPL34 NDUFB9 MCUB SUCLG2 ALDH9A1 MRPL11 CCDC51 COQ5 IBA57 MIMS1 ATP5F1B CRYZ AMACR PRXL2A SLC25A3 YME1L1 NAXE TIMM21 MT-ND4 HADHB MRPL16 QDPR MMAB MIX23 AFG3L2 NDUFA1 DNAJC15 MRPS18C PLGRKT ME2 MTIF3 LDHB TTC19 TACO1 VDAC2 UQCRQ COMT BAX MRPS5 LIG3 MRPL44 HSD17B4 COQ6 ETFA MRPL57 DHTKD1 MRPL40 IDH3B CARS2 PDHB BAK1 FLAD1 NUDT13 CPT2 FIS1 METTL17 PARL MTG1 PEX11B COX6C TIMM13 SLC25A20 NDUFV1 ISOC2 VWA8 GATB SLC25A51 AADAT PPOX ECHDC2 BDH1 NRDC MRPS22 NDUFA11 TIMM8A TRMT1 MRPL28 RDH13 NUBPL MTO1 MTERF1 PRDX4 UQCR11 NDUFS7 UQCRB CLPB ENDOG COX17 MRPL4 PNPLA8 MRPL35 ABCD3 NARS2 GUK1 MRPS28 MRPS24 MRPS31 OCIAD1 NDUFV2 KGD4 MRPL51 SLC25A12 MCEE MCAT RHOT1 TMEM143 PTRH2 NDUFAF3 CYCS ADCK5 DLAT MGST3 SIRT4 MTG2 AK3 COX18 TIMMDC1 MRPL22 HTRA2 NFS1 DHX30 SLC25A21 MICOS10 EPHX2 MRPS7 GFER ISCA1 MFN2 L2HGDH ALDH2 TIMM8B TSTD1 GLS IDH3A NDUFA9 ALDH5A1 FASTKD4 VDAC3 NDUFA6 NLRX1 MRPS18A MRPS30 SSBP1 ACADSB GSTK1 MUL1 TMEM177 IMMT NDUFA13 SPG7 SIRT5 SCO1 SLC25A24 MRPL49 TIMM50 COQ10B RBFA FUNDC1 MRPL2 PTCD3 COQ8B FAM185A ATP5PF MRPS33 TIMCC ISCA2 GCDH CHCHD3 ACADS SUPV3L1 TIMM22 LETM1 NDUFV3 MRPL24 OAT PMPCB ACAD9 PTGES2 NIPSNAP2 GSR TIMM10B OGDHL GRHPR COX6A1 MICOS13 NDUFAF7 SCP2 CYB5R3 CA5B NIF3L1 SHMT2 LETM2 PGS1 COQ7 SDHAF2 SFXN2 TOMM6 TXNRD1 DMAC2 ATP5F1D SPATA20 DIABLO GLUD1 EXD2 CISD1 BCO2 LYRM4 MRPL18 LACTB2 ERAL1 EHHADH HIGD2A IDI1 SLC25A1 OMA1 MT-ND5 ABCB6 COA5 GSTZ1 GTPBP3 MRPL53 ACAA2 PDSS2 MRPL45 MRPS2 COX15 GRPEL1 DDX28 CYB5B IDH3G SLC25A5 ATP5PB PCCB LONP1 SDHC PLPBP PARS2 ACO2 MRPL10 ACOT13 NDUFA7 PUSL1 CLPP KYAT3 AUH UNG TOMM22 PAICS PET100 THG1L PDK2 SUCLG1 NADK2 VDAC1 ALKBH7 HADH MRPS12 SARS2 COX5A TAMM41 ATP5F1A PNPT1 MRPL43 ATP5MG KARS1 NDUFAF5 BCS1L ACAT1 ECI1 TRMT10C ETFRF1 OXSM IARS2 DTYMK GFM2 EXOG MRPS18B PRKACA PHYH NDUFB5 COX6B1 SLC25A27 OGDH PGAM5 ETHE1 PNKD YBEY ACOT7 SLC25A19 SPR HDHD5 LACTB MSRA MRPS27 TIMM17B AHCYL1 ECHDC3 HINT1 HTATIP2 SLC25A26 LAP3 MRPS9 ATP23 AASS SLC25A42 NDUFS4 MTHFD1L PCK2 PARK7 HSD17B8 NDUFA2 LYRM9 GHITM PDK1 FARS2 SLC25A34 NIPSNAP1 MRM3 NDUFB4 FKBP10 DHRS4 COASY OPA3 NME4 CMC2 SUCLA2 NDUFC2 ATP5MK MFN1 NSUN4 PRORP PDHX SND1 CDK5RAP1 SLC25A30 MRPL13 LETMD1 DHRS7B TOMM70 RPIA MDH2 PDE12 APOO ATPAF2 GLDC DBI MRPL39 MRPL54 SPRYD4 NIPSNAP3A MRPL3 LIPT2 MRPS10 METAP1D ATP5MF-PTCD1 DHODH FH SFXN1 ETFB PAM16 MRPS6 GTPBP6 IVD AGPAT4 SLC25A16 FDX1 FHIT PRDX5 NDUFAF1 APOOL NGRN TOMM40 MTFMT ACOT11 CLPX COA7 THEM4 ABHD11 HMGCL RHOT2 GRSF1 SLC25A36 MRPL55 YARS2 MRPL15 NDUFA8
Column: 41586_2022_4979_MOESM3_ESM.xlsx-Mitoproteome-Gene_Names
Caption: identified 80% of all known mitochondrial proteins (Extended Data Fig. 3b,c and Supplementary Table **1**)  Supplementary Table 1

Paper: PMC9329100
